Paper: PMC6449960
Source: Rummagene, which extracts columns of genes from supplementary tables. Genes are given as human symbols even where the study used another organism, and not in the table's order.

Column: 12935_2019_803_MOESM1_ESM.docx-0-Genes_name
Caption: HL60 cells. For details on the transfection conditions, please refer to the Additional file **1**  Additional file 1. Name of genes proximal to the GTF2I-RARA binding sites and supplementary instruction for the experimental methods
Genes (102): ABCG8, AHR, ANAPC7, ANKMY2, ANKRD30BL, ARHGAP15, ARHGEF11, ARK2N, ARSG, ASB3, BLTP3B, BTRC, CA6, CACNA1E, CALN1, CAMK2D, CFAP97D1, CGGBP1, CNBP, CPOX, CPQ, CSMD1, CSMD3, DIO1, DLG2, EFNA5, EMP2, ERI3, ERN1, FAM194C, FARS2, FBXO32, GMDS, GNAO1, GRAMD1C, GULP1, HBS1L, HDAC9, HFM1, IGDCC3, IGFBP5, IRF2, KCNN2, KDSR, KLF12, KRTAP9-6, LARP1B, LINGO2, LMBR1, LRP2, LYST, MBNL1, MCTP1, MED23, MTA3, MTREX, MYO1B, NCAN, NENF, NOTCH2, NSD1, NTSR1, NUDCD3, PALM2AKAP2, PARG, PDE3A, PEX7, PIBF1, PID1, PLCL1, PPM1B, PPP2R3C, PRC1, PTPN1, PTPRC, PYCR3, RBM47, RNASEH2B, RNF8, RSBN1L, SAMSN1, SDK1, SEMA4D, SLCO5A1, SNTG2, SPG21, STK3, STK39, STON1-GTF2A1L, TAF5L, TC2N, TGFBR3, THSD4, TINAGL1, TMCC1, TRABD2B, VIT, VPS54, VRK2, WDR26, ZFAND3, ZNF385D
